Paper: PMC9867998
Gene lists read by software from the paper's tables and supplementary files (Rummagene). Names were converted to human gene symbols, whatever the organism studied; row order is not kept.

Column: 13059_2022_2838_MOESM17_ESM.docx-0-Gene
Caption: DUSP7, DUSP10, DUSP15, and DUSP16 were significantly downregulated in response to infection (Additional file **17**)  Additional file 17: Supplementary Table S15. Dual-specificity phosphatases in black swan, chicken and duck endothelial cells infected with VN04*
Genes (14): DUSP4 DUSP5 DUSP16 RGS3 DUSP8 DUSP10 SPRED1 DUSP19 DUSP1 DUSP7 DUSP15 DUSP12 DUSP6 DUSP23
